Paper: PMC7825727
Source: Rummagene, which extracts columns of genes from supplementary tables. Genes are given as human symbols even where the study used another organism, and not in the table's order.

Column: cancers-13-00179.nxml--Target
Caption: Ca2+ signalling-triggered metastasis at the mRNA or protein levels in various cancer subtypes (see **Table 1**)  Some experimental evidence supporting Ca+2 signalling-mediated cancer metastasisIP3R3RYR2TRAM2SERCA2TPCsTPC2TRPML1TRPML2CaSRORAI1ORAI 1 &ORAI 2ORAI 3STIM1TRPM8TRPV4
Genes (11): ATP2A2, ITPR3, MCOLN1, MCOLN2, ORAI1, RYR2, STIM1, TPCN2, TRAM2, TRPM8, TRPV4
